Paper: PMC5267338
Source: Rummagene, which extracts columns of genes from supplementary tables. Genes are given as human symbols even where the study used another organism, and not in the table's order.

Column: bi6b00447.nxml--abbreviation
Caption: Information about the proteins used in this study is provided in **Table 1**  Proteins Studied, Properties, and Production DetailsFDX1FDX2NFS1ISD11ISCUFXNAcp
Genes (6): FXN, NFS1, LYRM4, ISCU, FDX1, FDX2
